Paper: PMC12669961 (part 3 of 3)
Source: Rummagene, which extracts columns of genes from supplementary tables. Genes are given as human symbols even where the study used another organism, and not in the table's order.

Column: develop-152-204735-TableS2.xlsx-Oesophagus_multiome-Unnamed_21
Genes (187): ADGRB3 ADGRL3 AKAP6 AKT3 ALK ANK2 ANK3 ANKS1B APBA1 APC ARPP21 ASTN1 ASTN2 ATP11A ATP8A1 ATRNL1 BICD1 BNC2 CACNA1B CACNA2D1 CADM1 CADM2 CADPS CAMK4 CAMTA1 CCBE1 CCDC171 CCDC88A CDH13 CDH2 CECR2 CELF4 CHRNA7 CLASP2 CNTN5 CNTNAP2 CNTNAP4 CRACD CREB5 CTNNA2 CTNND2 CTTNBP2 DCC DCLK1 DCX DGKI DLG2 DLGAP2 DMD DNM3 DOCK3 DOCK4 DPF3 DPP6 DPYD DPYSL2 DPYSL3 DSCAM DTNA ELAVL4 EML5 ENOX1 EPHA7 ERC2 FAM163A FGF13 FMN2 FRMD4A FSTL5 GABRB3 GAP43 GARNL3 GPC6 GPR137C GRIA2 HDAC9 HIVEP3 HS3ST5 HS6ST3 JAKMIP2 KALRN KAZN KCNH1 KCNIP4 KCNMA1 KCNQ5 KCTD16 KIF1B KIF21A KIF5C LHFPL3 LINGO2 LRCH2 LRFN5 LRRC49 LSAMP MAGI2 MAML3 MAP1B MAP2 MAP7 MAPT MYEF2 MYT1L NBEA NCAM1 NCAM2 NCOA7 NEGR1 NELL2 NFASC NMNAT2 NOL4 NREP NRG1 NRG3 NRSN1 NRXN1 PAK3 PCBP3 PCLO PDE4B PHACTR1 PKIA PLCB1 PLD5 PLXNA2 PLXNA4 PPFIA2 PPM1E PPP2R2B PTPRG PTPRR RALYL RAPGEF6 RBFOX1 RBMS3 RIMBP2 RIMS1 RIMS2 RTN1 RUNDC3B RYR2 SCN2A SCN3A SCN9A SEMA6D SGIP1 SLC44A5 SLC5A7 SLC8A1 SLIT1 SLIT3 SNAP91 SPTAN1 SRGAP3 SRRM3 SRRM4 STAC STMN2 STXBP1 STXBP5 SYN2 SYT1 SYT14 TCF4 TMEM108 TMEM178B TMTC1 TNPO1 TRIO TSHZ2 TSPAN7 TTLL7 TUBA1A UCHL1 UNC5C UNC5D UNC79 UNC80 XKR4 XKR6 XPR1 XYLT1 ZEB1 ZNF536 ZNF704

Column: develop-152-204735-TableS2.xlsx-Oesophagus_multiome-Unnamed_25
Genes (194): A2M ABCC1 ABCG1 ACTB ACTN1 ADAMTS9 ADARB1 ADGRL4 AFAP1L1 ALPK3 ANKH AOAH ARHGAP31 ARHGEF7 ARL15 ASAP1 ATP1B3 ATP2B1 B2M BTG1 CALCRL CARD8 CAVIN1 CAVIN2 CD109 CD36 CDC42SE2 CDH5 CDK17 CERK CHST15 CLDN5 CLEC2B CNOT6L CNTNAP3B COL4A1 COL4A2 CREM CRIM1 DENND3 DIPK2B DOCK8 DOCK9 DYSF EBF1 ECE1 EGFL7 EGLN1 ELK3 ELMO1 EMCN ENG EPAS1 EPB41L3 ERG ETS1 EXOC6 FGD5 FKBP5 FLI1 FLRT2 FLT1 FLT4 FOXO1 FYN GALNT18 GARRE1 GATAD2B GIMAP5 GJA1 GNA12 GNAI2 GNG11 H3-3A HIP1 HIPK2 HLA-A HLA-E HOXD3 IFI16 IGFBP4 IGFBP7 IL6ST INPP5D IQSEC1 ITGA5 ITGA6 ITGB1 ITPKB ITPR2 JAK1 KAT6A KDR KLF6 LDLRAD4 LEPROTL1 LRMDA LRRC8C MAN1A1 MAN2A1 MAP3K3 MBNL1 MCF2L MCTP1 MEF2C MGAT4A MICAL2 MIS18BP1 MMRN1 MSN MYH9 NEDD9 NFATC1 NFATC2 NFKB1 NKTR NPAS3 NR2F2 NR3C1 NR5A2 NRP2 PARP14 PDE2A PDE8A PECAM1 PGM5 PHF20 PIP4K2A PITPNC1 PLCL2 PLXND1 PODXL PPP1R16B PPP3CA PREX1 PREX2 PRKAG2 PRKCH PTPRB PTPRE PTPRM PXN QKI RAMP2 RAP1B RAPGEF1 RASGRP3 RHOJ RIN3 RPS6KA2 RPS6KA3 SARAF SEC14L1 SFMBT2 SH3KBP1 SH3TC1 SHANK3 SHE SLC2A3 SLC4A7 SMC4 SNRK SNTG2 SNX25 SNX9 SON SSH1 ST3GAL1 ST6GAL1 STIM2 STK4 STOM TACC1 TBC1D1 TBC1D22A TEK TFPI TGFBR2 TIE1 TIMP3 TRAPPC10 TSPAN14 USP13 UTRN VAV3 VWF WIPF1 WNK1 ZBTB16 ZC3HAV1 ZDHHC14 ZEB1 ZFP36L2 ZNF521

Column: develop-152-204735-TableS2.xlsx-Oesophagus_multiome-Unnamed_29
Genes (190): ABCC9 ACTA2 ACTN1 ADAMTS12 ADAMTS19 ADAMTSL1 ADAMTSL3 ADCY5 ADGRD1 AFF3 ANO1 ANTXR1 ANTXR2 ANXA6 ARHGAP10 ARHGAP6 ARMC9 ATP10A ATP10D AUTS2 BCHE BMP5 BMPR1A BNIP3L BOC C1QTNF7 CACNA1C CACNA1D CACNB2 CALD1 CCDC88A CDH11 CHRM3 CLMP COL12A1 COL19A1 COL1A2 COL21A1 COL3A1 COL4A2 COL4A5 COL4A6 COL5A2 COL6A1 COL6A2 COL6A3 COLEC12 CPE DENND2B DIP2C DLC1 DLG2 DMD DOK6 DPP10 DSTN EHBP1 ENOX1 ETV1 FANCC FAT3 FBN1 FBN2 FBXL7 FBXO32 FERMT2 FGF1 FGF14 FGF2 FHL1 FLNA FN1 FNIP1 FOXP2 GHR GLI3 GNB4 GUCY1A1 GUCY1B1 HDAC9 HEPH HMCN1 HPSE2 IL1RAPL1 IL1RAPL2 INPP5A IRAG1 ITGA8 ITGA9 ITPR1 KCNN2 KCNT2 KHDRBS2 KIF26B KIT LAMA4 LAMB1 LDB2 LMOD1 LTBP1 MACF1 MAGI2 MAP3K20 MCC MEIS2 MSRB3 MYH10 MYH11 MYL9 MYLK MYOCD MYOF NEGR1 NEURL1B NEXN NFIA NID1 NID2 NKD1 NPAS3 NREP NRK NRP2 NTM PALLD PALM2AKAP2 PAPLN PARD3B PARVA PBX1 PDE1A PDE3A PDE5A PDLIM3 PDLIM7 PDZRN3 PGM5 PLCL1 PLOD2 PLSCR4 PPP1R12A PRICKLE1 PRKCQ PRKG1 PRTG RABGAP1 RBPMS RCAN2 REV3L RFTN1 RHOBTB3 ROR2 RORA RUNX1T1 SCN7A SEMA3A SFMBT2 SH3BGRL SH3PXD2B SLC2A13 SLC38A1 SLC60A2 SLC8A1 SLIT2 SMTN SOBP SORBS1 SORCS2 SPARCL1 SPOCK3 STAMBPL1 STARD9 SYNPO2 TACC1 TET1 TLL1 TMEM132C TNIK TNS1 TPM1 TPM2 TRAF5 TRERF1 TRPS1 TTC28 VCAN WSB1 ZEB1 ZFHX4 ZNF385D

Column: develop-152-204735-TableS2.xlsx-Oesophagus_multiome-Unnamed_33
Genes (188): ABI3BP ADAM33 ADAMTS12 ADAMTS14 ADAMTS19 ADAMTS2 ADAMTSL1 ADAMTSL3 ADGRD1 ARHGAP10 ASAP1 AUTS2 BICC1 BNC2 BOC CACNA1C CCDC88A CDH11 CDH18 CEP112 CHSY3 CLMP CMYA5 CNTLN COL12A1 COL14A1 COL1A1 COL1A2 COL21A1 COL3A1 COL4A5 COL5A1 COL5A2 COL6A1 COL6A2 COL6A3 COLEC12 COLGALT2 CPQ CYP39A1 DCLK1 DCN DDR2 DLC1 DPYSL3 DYNC2H1 EBF1 EDIL3 ELN EPB41L2 FAM110B FAT4 FBLN1 FBN1 FBN2 FBXL7 FGF7 FGFR1 FHL1 FLRT2 FN1 FOXP2 FREM1 FRMPD4 FSTL1 GALNT17 GFRA1 GHR GLI2 GLI3 GLT8D2 GNB4 GPCPD1 GUCY1A1 GUCY1B1 IGDCC4 IL1RAPL1 ITGA8 ITGA9 ITPR1 KAZN KCNN3 KCNT2 KIRREL1 LAMA2 LAMA4 LDB2 LRRC7 LTBP4 MAP3K20 MAPK10 MATN2 MCC MEIS1 MEIS2 MEST MMP16 MOXD1 MYO16 NAALAD2 NAV3 NCKAP5 NCOA1 NELL1 NFIA NFIB NFIX NKAIN3 NLGN1 NRK OSBPL10 PBX1 PBX3 PCDH7 PDE3A PDE5A PDGFRA PDZRN3 PID1 PIEZO2 PLAGL1 PLCL1 PLEKHH2 PLSCR4 PLXDC2 PRDM6 PREX2 PRICKLE1 PRICKLE2 PRKG1 RARB RBFOX2 RBMS2 RBMS3 RCAN2 RGL1 RHOBTB3 ROBO1 ROBO2 ROR2 RORA RUNX1T1 SCN7A SEC24D SEPTIN11 SESN3 SETBP1 SFMBT2 SGCD SH3PXD2B SLC24A3 SLC9A9 SLIT2 SORCS2 SPARC SPARCL1 SPATA6 SPATS2L SSBP2 ST6GALNAC3 STARD9 STK3 SULF1 SVEP1 SYNE1 TCF7L1 TENT5A TGFBR3 THBS2 THSD4 THSD7A TMEM131L TMEM132C TMEM135 TMTC2 TRERF1 TRPS1 TSHZ2 TSHZ3 TTC28 TTC3 UBE2E2 VCAN VPS13B VSTM4 ZEB2 ZFPM2 ZNF385D

Column: develop-152-204735-TableS2.xlsx-Gastric_multiome-Unnamed_1
Genes (194): ABCA5 ABTB3 ACAP2 ACSL1 ADCY1 ADCY2 ADCY9 ADGRV1 AFF3 AGBL4 AHI1 AKT3 ANKH ARFGEF3 ARNT2 ATP2A3 ATP6V0A1 BAIAP3 C12orf75 CACNA1A CACNA1C CACNA1D CACNA2D1 CACNB2 CACNG4 CADPS CAMK2B CBFA2T2 CDC42BPB CDCP1 CDK14 CDYL2 CEP126 CHGA CMIP CNKSR3 CPE DACH1 DACH2 DENND4A DMD DNAH14 DNAJC12 DNAJC5 DPP10 DPP6 DSCAML1 EFCAB13 EIF4G3 ELAPOR1 ELL2 EML5 ERC1 EYA3 FAM135B FGF12 FGF14 FRMD4B GABRB3 GALNT13 GCH1 GCLC GNAO1 GNG4 GPR160 GPRIN3 GRIK2 HIPK2 HIVEP3 HS3ST4 HS6ST3 ICA1L JAKMIP2 JAM3 JAZF1 KCNB2 KCND3 KCNH6 KCNH8 KCNJ3 KCNJ6 KCNMB2 KIF1A KIF5C KLHL32 KSR2 LCOR LCORL LRBA LRP1B LRRFIP1 LSS MAML3 MAOB MAP3K4 MAP7 MAPK10 MARK1 MBOAT2 MCF2L MGAT4C MLXIPL MS4A8 MSI2 MTMR7 MTUS2 MYH10 N4BP2 NBEA NEBL NEURL1 NFASC NOL4 NPAS3 NRXN1 PACRG PAK3 PCLO PDZRN3 PER2 PPL PPP3CA PRICKLE2 PRKAG2 PROX1 PTPRJ PTPRM PTPRN2 PTPRT RABGAP1L RAP1GAP2 RAPGEF1 RAPGEF4 REV3L RFX2 RFX3 RFX6 RGS17 RGS7 RIMBP2 RIMS2 ROBO2 ROCK1 RORA RTN1 RUNX1T1 SCN3A SDK1 SGSM1 SHROOM3 SIK3 SLAIN1 SLC18A1 SLC18A2 SLC29A4 SLC35F3 SLC38A11 SLC39A11 SLC7A2 SLC8A1 SMARCA2 SNAP25 SNED1 SPAG16 ST18 STK33 STK39 STXBP1 STXBP5L SYNJ2 TBC1D4 TBL1X TEAD1 TMEM163 TMEM178B TOP6BL TOX TPD52 TPH1 TRAPPC9 TTC3 TUSC3 UNC13A UNC13B UNC79 UNC80 VPS13A VPS13C VWA5B2 XPR1 ZC3H14 ZC3HAV1 ZFAND3 ZSWIM5

Column: develop-152-204735-TableS2.xlsx-Gastric_multiome-Unnamed_5
Genes (196): ABCC3 ADAM28 ADCY2 AGPAT5 AGR2 ALCAM ANXA10 ANXA3 ARFGEF3 ARHGAP24 ARHGAP8 ARHGEF38 ARID4B ARID5B ASPH ATP13A3 ATP13A4 ATP8B1 BACE2 BLNK CA3 CADPS2 CAMKMT CAPN8 CCNT2 CCSER1 CD2AP CD96 CDC42BPA CDH1 CEMIP2 CFTR CHD2 CHD3 CHKA CHRM3 CLDN18 COL27A1 CSGALNACT1 CXADR CYSTM1 DAPK1 DGKD DLGAP1 DNM2 DZIP1L ECT2 EDARADD EDEM3 EEF1A1 ELF3 ERBB3 ERGIC1 ERN1 EXPH5 FAM149A FAR1 FBXL13 FBXW11 FGFR3 FRY FRYL FUT8 FUT9 GALNT3 GALNT7 GAS2L3 GATA6 GCC2 GCNT1 GDF15 GLUL GMDS GOLGA4 GOLGB1 GOLM1 GPR160 GPRC5A GRHL2 HECTD1 HIF3A IGF2BP3 IQGAP1 IQGAP2 ITPR3 ITPRID2 JUN KCNJ3 KIAA1217 KLF5 LARS1 LGR5 LIPH LLGL2 LMO7 LPAR1 LRP5 LRRC31 LYPD6B MACC1 MAGI1 MAML2 MAP3K5 MIA3 MLPH MUC1 MUC5AC MUC5B MUC6 MYO1D MYO5C MYOF NCOR1 NDRG1 NEDD4L NLGN1 PATJ PDE3B PGCKA1 PHIP PIGZ PIK3C2A PIK3C2G PKHD1 PLS1 POF1B PPARG PPM1H PPM1L PRDM16 PRELID2 PRKCI PRRC2C PTPRF PTPRJ PTPRN2 PUM1 RAB40B RALGAPA2 RASSF6 RBM25 REV3L RFLNA ROCK2 ROR1 RUNX1 SACK1B SAMD12 SAT1 SEC62 SEL1L3 SERINC5 SH3RF1 SHANK2 SHPRH SIM2 SLC12A2 SLC25A36 SLC2A1 SLC38A11 SLC38A2 SLC41A2 SLC44A3 SLC4A4 SLK SMCHD1 SMURF1 SORBS2 SPIDR SPTBN1 SQSTM1 SSH2 STARD13 SYNE2 TAF1D TBC1D8 TC2N TJP2 TLN2 TMEM163 TMEM63A TMPRSS2 TOX3 TRIM2 TRIP11 TTC6 USP53 VEGFA VPS13C WSB1 YAP1 ZDHHC7 ZFC3H1 ZKSCAN1 ZNF608 ZNF69

Column: develop-152-204735-TableS2.xlsx-Gastric_multiome-Unnamed_9
Genes (187): ABCC3 ABCC5 ACACB ACADVL ACO2 ACSL3 ACTN4 ADAMTSL1 ADSS2 AFTPH AHCYL2 AK3 ANKMY2 ANXA10 ARFGEF2 ARHGAP17 ARHGEF18 ARHGEF28 ATP11B ATP1B1 ATP4A ATP4B ATRN B4GALNT3 BAIAP2L1 BMPR1B BZW2 C2CD2 C3orf52 CASZ1 CCNJL CCSER1 CDK6 CEP350 CHSY1 CKB CLIC6 COBL COBLL1 CYB5R1 CYP3A5 DESI2 DGKD DGLUCY DNASE1 DOT1L DPP10 DSP DUSP4 DYNC2I1 EEIG1 EEPD1 EGFR ELF3 ENO1 EPB41L1 EPS8L2 ESRRG ESYT2 EZR FA2H FAM13A FAM161A FAM162A FARP2 FBXL17 FGD4 FHDC1 FHIP1A FHIT FILIP1L FNIP2 FOXP4 FUT1 GADD45B GATA6 GCNT2 GLUL GOT1 GPHN GPRC5C GPT2 GREM2 GRHL2 GRIP2 HIP1R HK2 HPCAL1 HPN IARS1 IGFBP2 KANK1 KCNE2 KCNJ16 KCNQ1 LARGE1 LASP1 LIFR LIMS1 LLGL2 LRBA LRIG1 MAP3K21 MBOAT1 ME3 MLLT6 MPC1 MPP7 MROH1 MYRF NDRG1 NFE2L2 NPAS2 NTN4 PAG1 PATJ PCGF3 PDCD4 PDHA1 PELI2 PGCKA1 PIK3C2G PKM PLEKHA7 PPARG PPARGC1A PPP2R1B PPP2R3A PPP2R5A PRDM16 PRELID2 PRSS23 PSCA PSD3 PTTG1IP PWWP2A QSOX1 RAB11FIP2 RAP1GAP RAP1GAP2 RBM47 REXO2 RGL3 RGMB RIT1 RNF10 SECISBP2L SGK2 SIK2 SLC16A7 SLC19A2 SLC4A2 SLC60A1 SLC6A8 SLC7A5 SLC9A2 SNX24 SNX6 ST3GAL1 STARD10 STAU1 STK17A STK17B SULT1C2 TBC1D14 TBC1D4 TGFBRAP1 THRB THSD4 TIA1 TMEM108 TMEM161B TMEM45B TMPRSS2 TRAK1 TRIM50 TTC6 UBL3 UGCG VDAC1 VEGFA VPS13D VPS53 VSIG2 WNK2 XYLT2 ZMYND8

Column: develop-152-204735-TableS2.xlsx-Gastric_multiome-Unnamed_13
Genes (193): AAK1 ABCC5 ACACB ACSL3 ADAMTSL1 AGAP1 AHCYL2 AK3 ALDH1A1 ANXA11 APBB2 ARFGEF2 ARHGAP10 ARHGAP17 ARHGEF18 ARHGEF28 ATP11B ATP1B1 ATP4A ATP4B ATP6V1H B4GALNT3 BAIAP2L1 BMPR1B BTBD3 C1orf21 C3orf52 CA8 CADM2 CASZ1 CBLIF CCDC85A CCNJL CCNY CDH10 CDK6 CEP350 CGNL1 CHCHD3 CHSY1 CLIC6 CLMN COBL COBLL1 CPA2 CPEB4 CPM CTIF CUL1 CYP3A5 DIAPH1 DLC1 DMXL1 DNAJB1 DNAJB6 DNASE1 DPP10 DUSP4 EDA EEPD1 EGFR ELOVL7 EPB41L1 ESRRB ESRRG EZR FA2H FAM110B FAM13A FAM162A FBXL17 FGD4 FHIP1A FHIT FOXP1 GCNT2 GGA2 GPAT3 GPC3 GPHN GPR155 GPT2 GREM2 GRIP2 HERC3 HIP1R HPCAL1 HSP90AA1 HSPA1B HSPD1 HSPE1 HSPH1 IGFBP2 ITPR2 KANK1 KCNJ16 KCNQ1 KDM4C KIF13B KIT LARGE1 LARP4 LIFR LNX1 LRBA LRIG1 LRMDA MAGI3 MAP3K21 MAP4K3 MAST4 MBOAT1 ME3 MECOM MEGF9 MPC1 MPP7 MRPS6 MSI2 MTUS1 MYO10 MYRIP NCKAP5 NFE2L2 NIN NOSTRIN NPAS2 NR3C2 NT5DC1 OAT PACSIN2 PAG1 PAQR5 PARD3B PDE4D PELI2 PLCXD3 PLEKHA7 PPARGC1A PPP2R1B PPP2R3A PPP2R5A PRDM16 PRKAG2 PRKD1 PRLR PRSS23 PSD3 PTGES3 PTPN4 PTTG1IP PXK QSOX1 RAB11FIP2 RAF1 RAP1GAP2 RAPGEF4 RBM47 REXO2 SCPEP1 SH3GL2 SIK2 SLC16A10 SLC16A7 SLC19A2 SLC35D1 SLC5A3 SLC60A1 ST3GAL1 STK17A SULT1C2 TAOK3 TAX1BP1 TBC1D14 TBC1D4 THRB TMEM116 TMEM161B TMEM165 TRIM50 TRIM73 TXNDC11 UBL3 UGCG UNC13C UPRT VAV3 VPS13D WDR44 WNK2 WWC1 WWOX ZSWIM6

Column: develop-152-204735-TableS2.xlsx-Gastric_multiome-Unnamed_17
Genes (197): ACTR2 AFF1 AGTPBP1 AKNA ANKRD44 AOAH APBB1IP ARHGAP15 ARHGAP25 ARHGAP45 ARHGDIB ARHGEF6 ARID1B ARL4C ATF7IP ATM ATP8B4 B2M B4GALT1 BIRC3 BIRC6 CAMK1D CCM2 CCNH CD28 CD38 CD44 CD53 CDC42SE2 CELF2 CERK CHD1 CHFR CHST11 CIITA CLEC2D CMIP CNTRL CRLF3 CSGALNACT2 CYLD CYRIB CYTH1 CYTIP DDX5 DOCK10 DOCK11 DOCK2 DOCK8 ELMO1 ETV6 FAM53B FGD3 FKBP5 FLI1 FMNL1 FNBP1 FUS FYB1 GAK GRB2 GRK3 HCLS1 HLA-B HLA-DPB1 HNRNPC IFI16 IKBKB IKZF1 IL10RA IL21R IL4R IL7R INPP4A INPP5D IRAG2 ITGA4 ITGAL JAK1 JAK2 JAK3 JAML JARID2 KDM2A KIF2A KLHL2 KLHL6 LCP1 LCP2 LDLRAD4 LGALS8 LRRK1 LYN LYPLA1 MAD1L1 MALT1 MAP3K1 MAP3K3 MBNL1 MBP MED15 MIS18BP1 MYO5A MYO9B N4BP2L1 NABP1 NCKAP1L NFKB1 NFKBIZ P2RY8 PAK2 PARP14 PARP8 PDE3B PDE4B PDE7A PIK3CD PIK3CG PIK3R5 PIP4K2A PITPNC1 PLCL2 PLXNC1 PPM1B PPP1R16B PPP2R5C PREX1 PRKCA PRKCB PRKCH PTK2B PTPN1 PTPRC PTPRJ QKI RAB8B RAP1A RAP1B RAPGEF1 RASA2 REL RFTN1 RHOH RIPOR2 RNASET2 RNF144B RNF145 RNF213 ROCK1 RPS6KA2 RPS6KA3 RSRP1 RUBCN RUNX1 SCLT1 SEMA4D SEPTIN6 SERBP1 SFMBT2 SH2B3 SH3KBP1 SLC4A7 SLC7A6 SMAP2 SMG1 SNX29 SORL1 SRGN SSH2 ST6GAL1 ST8SIA4 STAT4 STK10 STK17B STK38 STK4 TAOK3 TAX1BP1 TBC1D22A TMBIM4 TMC8 TMEM131L TMEM156 TNFAIP8 TNFRSF1B TRAF3 TRIM22 TTC7A UST UTRN VOPP1 VPS8 WIPF1 XYLT1 ZBTB25 ZC3HAV1 ZFP36L2

Column: develop-152-204735-TableS2.xlsx-Gastric_multiome-Unnamed_21
Genes (197): A2M ABCG1 ADAMTS9 ADARB1 ADGRF5 ADGRL2 ADGRL4 AFAP1L1 AKT3 ARHGAP28 ARHGAP29 ARHGAP31 ARHGEF12 ARL15 ASAP1 BMPR2 CALCRL CARD8 CCNY CD109 CD34 CD36 CDH5 CDK17 CECR2 CHST15 CLIC4 COL4A1 COL4A2 CPNE5 CRIM1 CSGALNACT1 CYYR1 DACH1 DENND3 DGKE DGKH DIPK2B DISC1 DOCK1 DOCK4 DOCK6 DOCK9 DYSF EBF1 EBF3 EFNB2 EGFL7 EGLN1 ELK3 ELMO1 EMCN EML1 ENG ENTPD1 EPAS1 ERG ETS1 FAM171A1 FBXL7 FGD5 FKBP5 FLI1 FLRT2 FLT1 FN1 FRMD4B FYN GALNT18 GARRE1 GIT2 GNB4 GRB10 GSE1 HECW2 HERC1 HOXD3 HSPG2 ID1 IFI16 IGFBP4 IGFBP7 INPP5D IQCJ-SCHIP1 IRAK3 ITGA5 ITGA6 ITM2B ITPKB JAK1 JAM2 JAM3 JCAD KDR KIAA1671 KLHL5 LDB2 LHFPL2 LIMCH1 LPAR6 LRRC8C MACF1 MAP4K4 MCTP1 MEF2A MEF2C MPDZ MSN MTSS1 MYCT1 MYH9 MYO1B NALF1 NAV1 NAV3 NEDD9 NEURL1B NFIB NR5A2 NRP1 NRP2 PALM2AKAP2 PCDH17 PDE2A PDE8A PDZD2 PEAK1 PECAM1 PHACTR1 PIP4K2A PITPNC1 PKP4 PLCB1 PLEKHG1 PLVAP PLXND1 PODXL PPP1R16B PRCP PREX2 PRKCH PTPRB PTPRG PTPRM PXN QKI RAI14 RAPGEF2 RAPGEF5 RASAL2 RASGRP3 RB1 RDX RGCC RHOJ RNF152 RPS6KA2 SASH1 SEC14L1 SH3RF3 SHANK3 SHE SKAP2 SLC2A3 SLCO2A1 SMAD6 SMAD7 SMURF2 SNRK SNX25 SNX9 SPTBN1 ST6GAL1 TACC1 TANC2 TBC1D1 TBCD TCF4 TCIM TEK TFPI THSD7A TIMP3 TJP1 TNS1 TRIO TSPAN14 TSPAN18 TTC28 USP31 UTRN WWTR1 ZBTB16 ZBTB46 ZEB1 ZFPM2 ZNF521

Column: develop-152-204735-TableS2.xlsx-Gastric_multiome-Unnamed_25
Genes (189): ABCG1 ABHD17B ADAMTS9 ADD3 AFAP1L1 AFDN AKAP12 ANGPT2 ANKRD6 ARHGAP29 ARL4A ARRDC2 ASAP1 ATP11A AUTS2 B2M BACE2 BCL2L11 BMP2K C1orf21 C6orf141 CALCRL CCDC88A CCL21 CD200 CD36 CDK17 CDKL1 CEP85L CHST15 CLDN5 CMTM7 CNKSR3 CNTNAP3 CNTNAP3B COL4A1 COL4A2 COLEC12 CORO1C CPNE8 DIPK2B DOCK4 DOCK5 DOCK8 DOCK9 EBF1 EFNA5 EGFL7 ELK3 ELMO1 ENTREP1 EPB41L2 EPS15 ERG EXOC6 FBXL7 FLRT2 FLT4 FOXO1 FRMD4B GAB1 GAB2 GALNT18 GLIS3 GLS GNA14 GNAT3 GNG12 GPM6A HECW2 HLA-A HLA-B HLA-E HOXD3 IL1R1 IL6ST IL7 IQSEC1 ITGA9 ITGAV KALRN KBTBD11 KDR KLF6 KLHL3 KLHL4 L3MBTL4 LAMA4 LDB2 LIMS1 LRCH2 LRMDA LYVE1 MAN1A1 MAP3K3 MAP4K2 MAP4K5 MCTP1 MGST2 MICAL2 MICAL3 MMRN1 MPP7 NALF1 NFATC1 NFIA NFIB NID1 NOD1 NR2F2 NRG3 NRP2 NXN PAM PARD6G PCSK6 PDE2A PDE7B PDXDC1 PECAM1 PGM5 PIEZO2 PKHD1L1 PLSCR4 PLXDC2 PPFIBP1 PPP3CA PREX2 PRKCH PROX1 PTPRB PTPRE PTPRM RALGAPA2 RASGRP3 RASSF9 REEP1 RELN RHOJ RPGR RPS6KA2 SASH1 SCN3B SEMA3A SEMA6A SHANK3 SHE SKAP2 SLC22A23 SLC38A2 SLC9A9 SMAD1 SNTB2 SNTG2 SNX25 SSH1 ST3GAL6 STAB2 STK32B STON2 STOX2 STX7 SULF2 SULT1C4 SYN3 TBX1 TCF4 TCF7L1 TFPI TGFBR3 TIMP3 TMEM140 TNFRSF11A TNS1 TRMT9B TSHZ2 TSPAN14 UACA USP13 USP31 UTRN VAV3 WNK1 WWTR1 ZDHHC14 ZDHHC17 ZEB1 ZFPM2 ZNF521

Column: develop-152-204735-TableS2.xlsx-Gastric_multiome-Unnamed_29
Genes (193): A2M ABI3BP ACTA2 ACTG2 ACTN1 ADAM19 ADCY5 AKAP12 ANKS1B ANO6 ANTXR2 ANXA6 AOPEP ARMC9 ASB2 ATL2 ATP2B4 ATXN1 AUTS2 BMPR1A BNC2 C3orf70 C8orf88 CACNA1C CACNB2 CALD1 CAP2 CDH11 CDON CELF1 CELF2 CHRM2 CNN1 CNTNAP3B COL11A1 COL19A1 COL23A1 COL4A1 COL4A2 COL6A2 COL6A3 COLEC12 CORO1C CPED1 CPXM2 CRISPLD2 CRTC3 CSRNP3 CSRP1 CTNNA3 DENND2B DES DGKH DMD DPY19L2 DSTN EHBP1L1 ENAH ENOX1 ENTPD1 EPC1 ETV6 FAT3 FERMT2 FGF2 FHL1 FILIP1 FLNA FLNB FN1 FNBP1 FOXP2 GHR GLI2 GNAO1 GPCPD1 HEPH HPSE2 HSPG2 INPP5A IQCJ-SCHIP1 IRAG1 ITGA1 JPH2 KANK2 KCNB1 KCNMA1 KCNN2 KIAA0408 KLHL23 LAMA4 LAMC1 LBR LDB3 LIMS2 LMOD1 LPP LTBP1 MACF1 MAMDC2 MAP3K20 MCAM MEIS1 MICAL3 MSRB3 MTCL1 MYH10 MYH11 MYH9 MYL9 MYLK MYO1B MYOCD MYOF NAV2 NCS1 NEGR1 NEXN NID1 NLGN1 NPTN NRP2 NRXN3 NTM NXN PALLD PALM2AKAP2 PARVA PBX1 PCDH7 PDE5A PDGFC PDLIM3 PDLIM7 PDZRN3 PDZRN4 PGM5 PJA2 PLEKHG4B POSTN PPP1CB PPP1R12A PPP1R12B PRICKLE2 PRKG1 PRUNE2 PTBP2 RABGAP1 RAP1A RASL12 RASSF3 RBFOX2 RBPMS REEP1 RHOJ RNF150 ROR2 RYR3 SAMD4A SBSPON SEMA3A SETBP1 SH3BGRL SLC38A1 SLMAP SMOC2 SMTN SORBS1 SPARCL1 SPEG ST6GAL2 STARD9 SVIL SYNM SYNPO2 TACC2 TAGLN TBC1D1 TEAD1 TES TNIK TNS1 TPM1 TPM2 TPM4 TRAF5 TRIO TRPS1 TSPAN2 VCL WSB1 ZBTB16 ZEB1

Column: develop-152-204735-TableS2.xlsx-Gastric_multiome-Unnamed_33
Genes (186): ABI3BP ADAM33 ADAMTS12 ADAMTS19 ADAMTS2 ADAMTSL3 ADCY9 ADGRA2 ADGRL3 AEBP2 AKAP12 ANTXR1 ARHGAP6 ASAP1 AUTS2 BBS9 BICC1 BNC2 BOC CACNA1C CALD1 CCDC88A CDH11 CEP112 CLMP CMYA5 CNTLN CNTN4 COL12A1 COL14A1 COL16A1 COL1A1 COL1A2 COL21A1 COL24A1 COL3A1 COL4A2 COL5A1 COL5A2 COL6A2 COL6A3 COLEC12 DACH2 DCLK1 DCN DDR2 DENND2A DLC1 DLG2 DNM1 DYNC2H1 EBF1 EHBP1 ELN EPB41L2 EPS8 FAT4 FBLN1 FBN1 FBN2 FBXL7 FGFR1 FLRT2 FOXP2 FREM1 FRMD4A GAB1 GALNT17 GHR GLCCI1 GLI2 GLI3 GPC6 GPCPD1 GUCY1A1 GUCY1B1 IL1RAPL1 ITGA8 KAZN KCNN3 KCNT2 KIRREL1 KLHL13 LAMA2 LAMA4 LDB2 LRRC7 LSAMP LTBP4 MAPK10 MATN2 MCC MEIS1 MEIS2 MRC2 MYO9A NAALAD2 NAV3 NCKAP5 NFIA NFIX NID1 NLGN1 NOTCH2 NPAS3 NR2F1 NRK NRP1 NXN PARD3 PBX1 PBX3 PCDH7 PDE1A PDE3A PDE5A PDGFRA PDGFRB PDZRN3 PID1 PIEZO2 PLAGL1 PLCB1 PLEKHA5 PLEKHH2 PLSCR4 PLXDC2 PRDM6 PREX2 PRICKLE1 PRKG1 RARB RBFOX2 RBMS2 RBMS3 RERG RGL1 RHOBTB3 RNF150 ROBO1 ROBO2 ROR2 RORA RUNX1T1 RYR2 SCLT1 SCN7A SEC24D SEPTIN11 SETBP1 SFMBT2 SGCD SH3PXD2B SLC24A3 SLC9A9 SLIT2 SLIT3 SNCAIP SORCS2 SPART SPATA6 SPATS2L SSBP2 ST6GALNAC3 STARD9 STK3 SVEP1 TCF7L1 TGFBR3 THBS2 TMEM135 TMTC2 TRERF1 TRPS1 TSHZ2 TTC28 TTC3 UNC5C UST VCAN VPS13B VSTM4 ZEB2 ZFHX4 ZFPM2 ZNF385D

Column: develop-152-204735-TableS2.xlsx-Gastric_multiome-Unnamed_37
Genes (183): ABI3BP ADAM19 ADAMTS14 ADARB2 ADCY9 ADGRA2 ADGRL3 AFF3 ANGPT1 ANTXR1 ARHGAP28 ARHGAP6 AUTS2 BCL2 BICC1 BMP4 BMP5 CALD1 CAMK4 CASK CCDC102B CCDC88A CDH11 CDH13 CECR2 CEP112 CHD9 CHST11 CLMP COL15A1 COL1A2 COL23A1 COL3A1 COL4A2 COL4A5 COL4A6 COL5A1 COL5A2 COL6A1 COL6A2 COL6A3 COLEC12 CPED1 CTBP2 CTNND2 DACH1 DACH2 DIP2C DLG2 DYNC2H1 ECE1 EDAR EDIL3 EPS8 EXOC2 FARP1 FAT4 FBN2 FBXL7 FNDC3B FREM1 FRMD4A GAS7 GFRA1 GHR GLCCI1 GLI2 GNA12 GPC6 GRK5 HIPK2 HOXA3 HOXB3 HSD17B2 HSPA12A IL1RAPL1 IRAG1 ITGA11 ITGA8 KAZN KCNH1 KIF26B LAMA4 LAMC1 LDLRAD4 LIMCH1 LOXL2 LRFN5 LRP1 LRP1B LRP4 MAPK10 MCC MGLL NAV1 NAV3 NDST4 NELL1 NFIA NPAS3 NREP NRG1 NTRK3 NXN OBSCN OPCML PAPLN PDE1A PDE3A PDGFRA PDGFRB PDZRN3 PEAK1 PIEZO2 PKNOX2 PLEKHG1 PLEKHH2 PLXDC2 POSTN PPFIA2 PREX2 PRICKLE1 PRICKLE2 PRKG1 PROM1 PRR16 PTCH1 PTCH2 PTPRG RALGPS2 RASA3 RBMS2 RBMS3 RFX2 RGS6 RNF24 ROR2 RORA RPS6KA2 RUNX1 RUNX1T1 RYR3 SCLT1 SDK1 SEMA3A SEMA4D SEMA5A SGCD SLC24A3 SLC35F3 SLC8A1 SLC9A9 SMYD3 SOX5 SPATA6 ST6GALNAC3 STAG1 STARD9 TANC2 TCF4 TCF7L1 TFPI TMEM45A TRAF3 TRERF1 TRPS1 TSHZ2 TTC28 UBASH3B UNC5C UST VCAN VGLL4 VSTM4 WNT5B XAF1 XPO1 ZBTB46 ZDHHC14 ZEB1 ZFYVE16 ZNF385D ZNF804A

Column: develop-152-204735-TableS2.xlsx-Gastric_multiome-Unnamed_41
Genes (189): ADGRB3 AGBL4 AGPAT4 AKAP6 AKT3 ALK ANK2 ANK3 ANKRD44 ANKS1B APBA1 ARHGAP26 ARPP21 ASTN2 ATP11A ATRNL1 AUTS2 BACH2 BICD1 BNC2 CACNA1B CACNA2D1 CADM1 CADPS CAMK1D CAMK4 CAMTA1 CCBE1 CCDC171 CCDC88A CDH13 CDH2 CECR2 CELF4 CEP170 CHRNA7 CLASP1 CLASP2 CNTN5 CNTNAP2 CRACD CREB5 CRMP1 CTNNA2 CTNND2 DCLK1 DCX DGKI DLG2 DLGAP2 DMD DNM3 DOCK10 DOCK3 DOCK4 DPF3 DPP6 DPYD DPYSL2 DPYSL3 DSCAM DTNA ELAVL3 ELAVL4 EML5 ENOX1 EPHA7 ERC2 FAM163A FGF13 FMN2 FRMD4A GAB2 GABRB3 GAP43 GARNL3 GDAP1 GNAO1 GPC6 GPR137C GRIA2 GRK3 HAND2 HDAC9 HEATR5A HIVEP3 HS6ST3 ICA1L JAKMIP2 KAZN KCNIP4 KCNMA1 KCNQ5 KCNT2 KIF1B KIF21A KIF5C L1CAM LHFPL3 LRFN5 LRRC49 LSAMP MAGI2 MAML3 MAP1B MAP2 MAPK10 MAPT MEIS1 MICAL3 MYT1L NBEA NCAM1 NCAM2 NCOA7 NELL2 NFASC NMNAT2 NOL4 NREP NRG1 NRG2 NRSN1 NRXN1 PAK3 PCBP3 PCDH9 PCLO PDE4B PHACTR1 PHACTR3 PLXNA2 PPFIA2 PPP2R2B PTPRG RALYL RAPGEF6 RBMS3 RIMBP2 RIMS1 RIMS2 RTN3 RUNDC3B RYR2 SCN2A SCN3A SCN9A SEMA6D SGIP1 SGSM1 SHISA9 SLC25A12 SLC44A5 SLC8A1 SLIT1 SLIT3 SNAP91 SPTAN1 SRGAP3 SRRM3 SRRM4 STXBP1 STXBP5 SYN2 SYT1 SYT14 TANC2 TCF4 TMEM178B TMTC1 TNPO1 TNRC6C TRIO TTLL7 UCHL1 UNC5C UNC5D UNC79 UNC80 WASF1 XKR4 XKR6 XPR1 XYLT1 ZC2HC1A ZEB1 ZNF536 ZNF704 ZNF804A

Column: develop-152-204735-TableS2.xlsx-Gastric_multiome-Unnamed_45
Genes (185): ABCA8 ADAM23 ADGRB3 ADGRG6 ADGRL3 ADGRV1 AKT3 ANK2 ANKRD44 ANKRD50 ANTXR1 AOPEP AP1S2 APBA1 APP ARAP2 ARHGAP42 ARHGEF10 ARHGEF26 ARNT2 ATP8A1 AUTS2 BACH2 BCHE BCL2 BNC2 CADM1 CADM2 CDH19 CDH2 CELF2 CHD7 CHL1 CLASP2 CLIP4 CNTLN COL12A1 COL18A1 COL25A1 COL28A1 COL5A2 CSMD1 CTNNA3 DIP2B DMD DNAJC1 DOCK10 DOCK5 DOK6 DST DTNA ELOVL2 EPB41L2 ERBB4 EYA1 FAP FBN2 FBXL7 FHOD3 FIGN FRAS1 FRMD5 GAB1 GABRA2 GAS7 GFRA1 GNG2 GPM6B GRIK3 GULP1 HAND2 HMCN1 HMGA2 HYCC1 IGSF11 IL1RAPL1 INTU ITGA1 ITGA2 ITGA4 KCNH8 KHDRBS3 KIAA1217 LAMA2 LRRC1 LRRC4C LRRTM4 LSAMP MAP2 MAP3K1 MAP4K4 MAP4K5 MAPRE2 MDGA2 MEF2C MEGF10 MGAT4C MPPED2 NCAM2 NELL2 NFIA NKAIN2 NKAIN3 NLGN4X NOVA1 NRXN1 NRXN3 P2RX7 PCDH17 PCDH9 PCGF5 PCSK5 PDE3A PDE4B PIEZO2 PLCB4 PLPP1 PLXDC2 POLR2F PPFIBP1 PPP2R2B PRIMA1 PRKCA PRKCE PRR16 PTEN PTPN13 PTPRJ PTPRZ1 PXDN QKI RASSF4 RBMS3 RFTN2 RGL1 RNF130 RNF150 SAMHD1 SASH1 SCN7A SCN9A SEMA3C SESN3 SGCD SHC4 SHISA9 SIPA1L2 SLC35F1 SNTB1 SORCS1 SOX5 SRGAP1 SSBP2 ST3GAL6 STARD13 STK32A STOX2 SYNPR SYT1 TANC1 TCF4 TENM3 TGFBR2 THSD7A TIMP2 TIMP3 TMEM178B TMOD2 TNIK TOX TRHDE TRIM9 TRPC6 TRPM3 VCAN VGLL3 WDR86 WIPF1 WNT5B ZBTB20 ZEB2 ZFHX4 ZNF462 ZNF536 ZNF804A

Column: develop-152-204735-TableS3.xlsx-Supplementary_Table_S3-Unnamed_6
Genes (8): CEP72 CFTR DAAM2 GATA6 GNAQ MFHAS1 SATB2 TRIM31
